Paper: PMC8617206
Source: Rummagene, which extracts columns of genes from supplementary tables. Genes are given as human symbols even where the study used another organism, and not in the table's order.

Column: 41392_2021_Article_791.nxml--STAT
Caption: systemic lupus erythematosus (SLE), which shows that JAK/STAT is important in disease development (Table **3**)  Mutation or overexpression of JAK/STAT at different diseasesJAK1JAK2JAK3STAT3STAT6
Genes (5): STAT4, STAT6, STAT3, STAT1, STAT2

Column: 41392_2021_Article_791.nxml--Gene
Caption: systemic lupus erythematosus (SLE), which shows that JAK/STAT is important in disease development (Table **3**)  Mutation or overexpression of JAK/STAT at different diseasesJAK1JAK2JAK3STAT3STAT6
Genes (5): JAK3, JAK1, STAT3, STAT6, JAK2
